Gene lists read by software from the paper's tables and supplementary files (Rummagene). Names were converted to human gene symbols, whatever the organism studied; row order is not kept.

Genes (31): AGAP1, ANO10, B3GAT2, BRI3BP, BRINP2, C1orf105, C2CD3, C2orf42, CALU, CCDC42, CD37, CDH10, CLEC4D, CPNE2, CPSF6, CRYGS, CTAG1B, DENND1B, DNAI2, DOK6, EBLN2, ECHDC2, EDC3, EEF1AKMT1, FBLN2, FCN3, FIZ1, FJX1, FTMT, IFT88, IQCE
Column: 41598_2024_66568_MOESM1_ESM.pdf-0-Gene

Genes (30): KLHDC7A, KRI1, LURAP1L, LYRM1, MAB21L2, MPRIP, MYD88, NHLRC3, NIT2, NLRP6, ORAI2, PCP4, PDZD7, PITHD1, PLEKHA8, POU2AF2, PPP1R35, PPP1R36, PTGFRN, PUM3, PURB, RBCK1, RBM42, SCRT2, SECTM1, SERPINH1, SH3TC1, SMC5, SMG9, SRGN
Column: 41598_2024_66568_MOESM1_ESM.pdf-1-ISCA2

Genes (14): SUDS3, TAS2R39, TENT5B, THADA, TIMM23, TLR5, TMUB1, UBALD2, UBXN11, UTRN, ZC3H18, ZNF3, ZNF672, ZNF821
Column: 41598_2024_66568_MOESM1_ESM.pdf-2-SST

Genes (30): ADPRM, APOD, AQP5, AREG, ARL4D, ATMIN, AUNIP, AWAT2, BRD4, C17orf78, CAB39, CAPN6, CD79A, CD99L2, CEACAM7, CHLSN, COX6C, CPSF1, CRACR2B, CSK, CYB5R1, DDI1, EEF1B2, EIF4A3, ELSPBP1, ENHO, ERCC8, FBLN5, FCGR2B, GATA6
Column: 41598_2024_66568_MOESM1_ESM.pdf-3-Gene

Genes (32): IGSF11, IMPG1, INTS10, INTS13, INTS5, INTS6, INTS7, JMJD6, JUP, KIF11, KRT33B, LIN7B, LYSMD3, MAPK14, MARCHF4, MDC1, MDM4, METTL15, METTL5, MTMR3, NAA11, NAPB, NCOA6, NFYC, NIBAN1, NLRC4, NPAS2, NSUN7, OR2F1, OR5P2, PDHA2, SLC33A2
Column: 41598_2024_66568_MOESM1_ESM.pdf-4-HSFX1

Genes (33): PHF23, PNPLA3, POLR2B, POLR2E, POLR2F, POLR2G, POLR2H, POLR2I, POLR2L, POMP, PRXL2A, RAN, RBM22, RNF115, SCD, SENP2, SFPQ, SGTA, SIGLEC12, SLBP, SMIM14, SOS1, SPIRE2, SPRR2E, SRF, STAR, STARD3, STIM1, SULT1C2, SUPT5H, SURF2, TAF2, TMEM39A
Column: 41598_2024_66568_MOESM1_ESM.pdf-5-PGAM5

Genes (8): UQCRQ, USB1, VIM, VIPR1, WDR83OS, ZC3H4, ZNF165, ZNF558
Column: 41598_2024_66568_MOESM1_ESM.pdf-6-TRIM75

Paper: PMC11224401
